Source: Rummagene, which extracts columns of genes from supplementary tables. Genes are given as human symbols even where the study used another organism, and not in the table's order.

Genes (519): ABCB4, ABCB9, ACAP1, ACHE, ACP5, ADAM28, ADAMDEC1, ADAMTS3, ADGRE1, ADGRE2, ADGRE3, ADGRG3, ADRB2, AIF1, AIM2, ALOX15, ALOX5, AMPD1, ANGPT4, ANKRD55, APOBEC3A, APOBEC3G, APOL3, APOL6, AQP9, ARHGAP22, ARRB1, ASGR1, ASGR2, ATP8B4, AZU1, BACH2, BANK1, BARX2, BCL11B, BCL2A1, BCL7A, BEND5, BFSP1, BHLHE41, BIRC3, BLK, BMP2K, BPI, BRAF, BRSK2, BST1, BTNL8, C1orf54, C3AR1, C5AR1, C5AR2, CA8, CAMP, CASP5, CCDC102B, CCL1, CCL13, CCL14, CCL17, CCL18, CCL19, CCL20, CCL22, CCL23, CCL4, CCL5, CCL7, CCL8, CCND2, CCR10, CCR2, CCR3, CCR5, CCR6, CCR7, CD160, CD180, CD19, CD1A, CD1B, CD1C, CD1D, CD1E, CD2, CD209, CD22, CD244, CD247, CD27, CD28, CD300A, CD33, CD37, CD38, CD3D, CD3E, CD3G, CD4, CD40, CD40LG, CD5, CD6, CD68, CD69, CD7, CD70, CD72, CD79A, CD79B, CD80, CD86, CD8A, CD8B, CD96, CDA, CDC25A, CDH12, CDHR1, CDK6, CEACAM3, CEACAM8, CEMP1, CFP, CHI3L1, CHI3L2, CHST15, CHST7, CLC, CLEC10A, CLEC2D, CLEC4A, CLEC7A, CLIC2, CMA1, CMKLR2, COL8A2, COLQ, CPA3, CR2, CREB5, CRISP3, CRTAM, CRYBB1, CSF1, CSF2, CSF3R, CST7, CTLA4, CTSG, CTSW, CXCL10, CXCL11, CXCL13, CXCL3, CXCL5, CXCL9, CXCR1, CXCR2, CXCR5, CXCR6, CYP27A1, CYP27B1, DACH1, DAPK2, DCSTAMP, DEFA4, DENND5B, DEPDC5, DGKA, DHRS11, DHX58, DPEP2, DPP4, DSC1, DUSP2, EAF2, EBI3, EFNA5, EGR2, ELANE, EPB41, EPHA1, EPN2, ETS1, ETV3, FAM124B, FAM174B, FASLG, FBXL8, FCER1A, FCER2, FCGR2B, FCGR3B, FCMR, FCN1, FCRL2, FES, FFAR2, FLT3LG, FLVCR2, FOSB, FOXP3, FPR1, FPR2, FPR3, FRK, FRMD4A, FRMD8, FZD2, FZD3, GAL3ST4, GALR1, GASK1B, GFI1, GGT5, GIPR, GNG7, GNLY, GPC4, GPR171, GPR18, GPR183, GPR19, GPR25, GPR65, GRAP2, GSTT1, GYPE, GZMA, GZMB, GZMH, GZMK, GZMM, H2AC8, HAL, HCK, HDC, HESX1, HHEX, HIC1, HK3, HLA-DOB, HLA-DQA1, HNMT, HOXA1, HPGDS, HPSE, HRH1, HSPA6, HTR2B, ICA1, ICOS, IDO1, IFI44L, IFNA10, IFNG, IGSF6, IL12B, IL12RB2, IL17A, IL18R1, IL18RAP, IL1A, IL1B, IL21, IL26, IL2RA, IL2RB, IL3, IL33R, IL4, IL4R, IL5, IL5RA, IL7, IL7R, IL9, INKA2, IRAG2, IRF8, ITK, KCNA3, KCNG2, KIR2DL1, KIR2DL4, KIR2DS4, KIR3DL2, KIRREL1, KLRB1, KLRC3, KLRC4, KLRD1, KLRF1, KLRG1, KLRK1, KYNU, LAG3, LAIR2, LAMP3, LAT, LCK, LEF1, LHCGR, LILRA2, LILRA3, LILRA4, LILRB2, LIME1, LST1, LTA, LTB, LTC4S, LY86, LY9, MACF1, MAGEA11, MAK, MAN1A1, MANEA, MAP3K13, MAP4K1, MAP4K2, MAP9, MARCHF3, MARCO, MAST1, MBL2, MEFV, MEP1A, MGAM, MICAL3, MMP12, MMP25, MMP9, MNDA, MROH7, MS4A1, MS4A2, MS4A3, MS4A6A, MSC, MXD1, MYB, MZB1, NAALADL1, NCF2, NCOR2, NCR3, NFE2, NIPSNAP3B, NKG7, NLRP3, NMBR, NME8, NOD2, NOX3, NPAS1, NPIPB15, NPL, NR4A3, NTN3, NTRK1, ORC1, OSM, P2RX1, P2RX5, P2RY10, P2RY13, P2RY14, P2RY2, PADI4, PAQR5, PASK, PAX7, PBXIP1, PCDHA5, PDCD1, PDCD1LG2, PDE6C, PDK1, PGGHG, PGLYRP1, PIK3IP1, PKD2L2, PLA1A, PLA2G7, PLCH2, PLEKHF1, PLEKHG3, PMCH, PNOC, PPBP, PPFIBP1, PRF1, PRG2, PRR5L, PSG2, PTGDR, PTGER2, PTGIR, PTPRCAP, PTPRG, PVRIG, QPCT, RAB27B, RADX, RALGPS2, RASA3, RASGRP2, RASGRP3, RASSF4, RCAN3, REN, RENBP, REPS2, RGS1, RGS13, RIPOR2, RNASE2, RNASE6, RPL10L, RRP12, RRP9, RSAD2, RUBCNL, RYR1, S100A12, S1PR5, SAMSN1, SCN9A, SEC31B, SELL, SEPTIN5, SEPTIN8, SERGEF, SH2D1A, SIGLEC1, SIK1, SIRPG, SIT1, SKA1, SKAP1, SLAMF1, SLAMF8, SLC12A1, SLC12A8, SLC15A3, SLC2A6, SLC7A10, SLCO5A1, SMPD3, SMPDL3B, SOCS1, SP140, SPAG4, SPIB, SPOCK2, SSX1, ST3GAL6, ST6GALNAC4, ST8SIA1, STAP1, STEAP4, STXBP6, TBX21, TCF7, TCL1A, TEC, TEP1, TGM5, TLR2, TLR7, TLR8, TMEM156, TMEM255A, TNFAIP6, TNFRSF10C, TNFRSF11A, TNFRSF13B, TNFRSF17, TNFRSF4, TNFSF14, TNIP3, TOP6BL, TPSAB1, TRAF4, TRAT1, TREM1, TREM2, TREML2, TRIB2, TRPM4, TRPM6, TSHR, TTC38, TXK, TYR, UBASH3A, UGT1A8, UGT2B17, UPK3A, VILL, VNN1, VNN2, VPREB3, WNT5B, WNT7A, ZAP70, ZBP1, ZBTB10, ZBTB32, ZFP36L2, ZNF135, ZNF165, ZNF222, ZNF286A, ZNF324, ZNF442
Column: blood_BLD2020009871_s2.xlsx-LM22_Cibersort_Fig_6_Fig_S12-Leukocyte_signature_matrix_LM22_for_T_cell_and_NK_cell_separation; 10.1182-2020009871_blood_bld2020009871_s2.xlsx-LM22_Cibersort_Fig_6_Fig_S12-Leukocyte_signature_matrix_LM22_for_T_cell_and_NK_cell_separation
Caption: Click here for additional data file

Genes (19): ADAM28, BEND5, C1orf54, CD2, CD3G, CHST15, CLC, GASK1B, H2AC8, HCK, KLRB1, KLRC3, LST1, MBL2, PGGHG, PPBP, PPFIBP1, RIPOR2, VNN1
Column: 10.1182-2020009871_blood_bld2020009871_s1.pdf-9-Unnamed_0; blood_BLD2020009871_s1.pdf-9-Unnamed_0
Caption: Supplement File 2

Genes (15): B3GAT1, CD14, CD19, CD27, CD274, CD33, CD4, CD8A, CTLA4, ICOS, KLRG1, LILRB1, NCAM1, PDCD1LG2, TIGIT
Column: 10.1182-2020009871_blood_bld2020009871_s1.pdf-18-Target; blood_BLD2020009871_s1.pdf-18-Target
Caption: Supplement File 2

Paper: PMC8532198
